Gene lists read by software from the paper's tables and supplementary files (Rummagene). Names were converted to human gene symbols, whatever the organism studied; row order is not kept.

Genes (7): CD247 CLEC2D DOK2 PDCD1 PTPRCAP SDF4 SEMA6B
Column: 41467_2019_11052_MOESM5_ESM.xlsx-TCA_-_joint_analysis-Unnamed_3
Caption: resulted in 8 experiment-wide significant associations (p-value < 9.87e−07; Fig. 4b and Supplementary Data **1**)  Supplementary Data 1

Genes (7): HLA-DQA1 HLA-DQA2 HLA-DQB2 HLA-DRB5 MAP4K4 NLRC5 TMEM156
Column: 41467_2019_11052_MOESM6_ESM.xlsx-TCA_-_cell-type-specific-Unnamed_4
Caption: we applied a standard regression analysis, which yielded 6 experiment-wide significant associations (p-value < **2**)  Supplementary Data 2

Genes (8): ADAM19 HLA-DQA1 HLA-DQA2 HLA-DQB2 HLA-DRB5 LRIG1 NLRC5 TGFB1
Column: 41467_2019_11052_MOESM6_ESM.xlsx-TCA_-_joint_analysis-Unnamed_3
Caption: we applied a standard regression analysis, which yielded 6 experiment-wide significant associations (p-value < **2**)  Supplementary Data 2

Paper: PMC6668473
